Paper: PMC7643310
Gene lists read by software from the paper's tables and supplementary files (Rummagene). Names were converted to human gene symbols, whatever the organism studied; row order is not kept.

Column: ao0c04360.nxml--target_gene
Caption: protocol (Takara Reverse Transcription Kit), and the sequences of the primers are listed in **Table 1**  Primers for Real-Time PCRiNOSTNF-αCCL17CCL22Arg-1IL-10IL-12IL-27GAPDH
Genes (5): CCL17 CCL22 GAPDH IL10 IL27
